Gene lists read by software from the paper's tables and supplementary files (Rummagene). Names were converted to human gene symbols, whatever the organism studied; row order is not kept.

Genes (5): CDK1, CDK2, CDK4, CDK5, CDK9
Column: 41598_2024_Article_66173.nxml-Table_1-Model; 41598_2024_66173_MOESM1_ESM.pdf-1-Unnamed_0; 41598_2024_66173_MOESM1_ESM.pdf-7-Unnamed_1; 41598_2024_66173_MOESM1_ESM.pdf-9-Unnamed_0; 41598_2024_66173_MOESM1_ESM.pdf-17-CDK; and 1 more

Paper: PMC11222421
